Paper: PMC11394753
Source: Rummagene, which extracts columns of genes from supplementary tables. Genes are given as human symbols even where the study used another organism, and not in the table's order.

Column: foods-13-02795.nxml-Table_3-Symbol_ID
Genes (15): AKT1 CCL2 CXCL8 ESR1 IFNG IL10 IL1A IL1B IL4 IL6 MAPK1 PPARG RELA TNF TP53
